Source: Rummagene, which extracts columns of genes from supplementary tables. Genes are given as human symbols even where the study used another organism, and not in the table's order.

Genes (28): FN1, TGFBI, MMP1, SERPINE1, BGN, PTGS2, HHIP, EDIL3, DKK1, THBS1, MICAL2, CDKN2B, COL1A1, TMEM200A, ANKRD1, STC2, MLPH, P4HA2, NPR3, KRT7, COL1A2, MFAP5, MET, LOX, CDKN2A, INHBA, CAVIN3, DSP
Column: 41598_2023_36107_MOESM1_ESM.pdf-2-Gene_ID
Caption: in glioma (29.5%), melanoma (23%), lung carcinoma (11.5%) and colorectal carcinoma (6.6%) (Supplementary Fig. **S1**)  Supplementary Information

Genes (19): CMKLR1, NEFL, STAC, MMP7, DLK1, CHGB, FLG, PADI3, TACR1, RAB11FIP1, RBFOX3, ANKS1B, NPS, NEFM, TMPRSS2, KLK3, COL14A1, PLD5, SOX3
Column: 41598_2023_36107_MOESM1_ESM.pdf-2-Genes_Ensembl_ID
Caption: in glioma (29.5%), melanoma (23%), lung carcinoma (11.5%) and colorectal carcinoma (6.6%) (Supplementary Fig. **S1**)  Supplementary Information

Genes (19): COL14A1, NEFM, CMKLR1, NEFL, STAC, KLK3, FLG, ANKS1B, SOX3, RBFOX3, PADI3, CHGB, PPIAP40, NPS, TMPRSS2, DLK1, MMP7, PLD5, TACR1
Column: 41598_2023_36107_MOESM1_ESM.pdf-2-Gene_ID_1
Caption: in glioma (29.5%), melanoma (23%), lung carcinoma (11.5%) and colorectal carcinoma (6.6%) (Supplementary Fig. **S1**)  Supplementary Information

Genes (24): NOS2, POU3F2, CHI3L1, PRAME, NPTX2, HOXB3, HLA-DQB1, PRKCB, SALL1, SHISA9, RGMA, KCNIP1, KCND3, CALB1, OGDHL, IL13RA2, SORCS1, TMT1B, CACNG4, SPON1, FREM2, PCDH17, PIPOX, ADD2
Column: 41598_2023_36107_MOESM1_ESM.pdf-3-Genes_Ensembl_ID; 41598_2023_36107_MOESM1_ESM.pdf-3-Gene_ID
Caption: in glioma (29.5%), melanoma (23%), lung carcinoma (11.5%) and colorectal carcinoma (6.6%) (Supplementary Fig. **S1**)  Supplementary Information

Genes (27): COL11A2, STAB1, HCLS1, PLCB2, SCRG1, RGS1, CLEC2D, SLC4A4, DCLK2, DISC1, B4GALNT4, C1QC, KCNAB3, AGAP2, C1QB, HLA-DQA1, MS4A6A, COL16A1, C1QA, VGF, CECR2, DNAH1, NKAIN4, BRSK2, YJEFN3, FCGBP, CD163
Column: 41598_2023_36107_MOESM1_ESM.pdf-3-Genes_Ensembl_ID_1; 41598_2023_36107_MOESM1_ESM.pdf-3-Gene_ID_1
Caption: in glioma (29.5%), melanoma (23%), lung carcinoma (11.5%) and colorectal carcinoma (6.6%) (Supplementary Fig. **S1**)  Supplementary Information

Paper: PMC10244396
